Paper: PMC12819441 (part 6 of 9)
Gene lists read by software from the paper's tables and supplementary files (Rummagene). Names were converted to human gene symbols, whatever the organism studied; row order is not kept.

Column: 10238_2025_1985_MOESM1_ESM.xlsx-Table_S36-Table_S36_Genetic_loci_of_UWP_in_brain_caudate_obtained_by_FUSION_test
Genes (1396): AAGAB, ABCB8, ABHD11, ABHD3, ABL2, ABO, ACACB, ACBD6, ACLY, ACP2, ACSF3, ACSM1, ACTR1A, ACTR3B, ADAM8, ADAMTS17, ADAMTS2, ADAMTS3, ADAR, ADD1, ADD3, ADGRE3, ADHFE1, ADK, ADORA2A, ADORA2B, ADSL, AFF3, AFF4, AGAP3, AHRR, AIFM2, AIMP2, AK5, AKAP1, ALDH2, ALKBH3, ALKBH4, ALOX12, AMIGO1, AMT, ANAPC4, ANGEL2, ANKEF1, ANKLE2, ANKRD11, ANKRD13D, ANKRD24, ANKRD34B, ANKS1A, ANXA6, AP1M2, AP3M1, APPL2, APRT, ARF4, ARFIP1, ARG1, ARHGAP1, ARHGAP19, ARHGEF17, ARHGEF19, ARHGEF7, ARID3B, ARL11, ARL16, ARL17B, ARL5B, ARNT, ARPC1B, ARPC3, ARSB, AS3MT, ASAP1, ASB16, ASB7, ASB8, ASPSCR1, ATG16L1, ATG4D, ATOX1, ATP13A1, ATP1B3, ATP23, ATP5IF1, ATP5MC2, ATP5MC3, ATP6V0A2, ATP6V0B, ATP6V1E2, ATRAID, B3GNT2, B4GALNT4, BABAM1, BACE1, BAG5, BAIAP2, BAK1, BAMBI, BASP1, BBIP1, BBS1, BBS4, BCAR1, BCAS3, BCAS4, BCAT2, BCL10, BCL2L13, BFSP1, BICD1, BICD2, BICRAL, BIN1, BLK, BLM, BLTP3A, BMP8A, BMS1, BOLA2, BRK1, BROX, BSCL2, BTBD9, BTN3A1, BUD13, C14orf132, C16orf95, C17orf100, C17orf67, C18orf32, C1orf159, C1orf50, C2orf92, C3orf18, C5orf22, C5orf63, C7orf25, C9orf43, CAB39, CACNA1E, CACNA1I, CALHM2, CAMKMT, CAPRIN2, CARD19, CARD9, CASP7, CBR1, CBX1, CC2D1B, CCAR2, CCDC12, CCDC134, CCDC18, CCDC77, CCDC97, CCL22, CCM2, CCR1, CCRL2, CCSAP, CCT6A, CD151, CD180, CD247, CD300LB, CD300LD, CD8A, CDA, CDC14A, CDC25B, CDC42, CDC42EP2, CDC42EP3, CDC42SE2, CDC50A, CDC7, CDIP1, CDK10, CDK11B, CDO1, CEBPZOS, CELSR1, CENPM, CENPV, CENPX, CEP104, CEP164, CEP85, CEP97, CFAP97D2, CFL2, CHAF1A, CHCHD2, CHCHD3, CHCHD5, CHMP4A, CHMP4B, CHMP4C, CHRNA5, CHST10, CHURC1, CIP2A, CISD1, CLCN7, CLIC4, CLIC5, CLIP2, CLK4, CLN8, CLP1, CMSS1, CNDP2, CNIH4, CNNM4, CNTNAP1, COG5, COG6, COLGALT2, COLQ, COPB1, COQ8A, CORO1C, CORT, COX6B2, CPAMD8, CPLANE2, CPPED1, CPVL, CREB1, CREG1, CRELD1, CRELD2, CRIM1, CRIP2, CRIPT, CSDC2, CTBS, CTRL, CTSB, CTSH, CTSK, CUL2, CUL7, CUL9, CUTA, CYB5R1, CYFIP2, CYP19A1, CYP26B1, CYP27A1, CYP2D6, CYSLTR2, CYTH2, CYTL1, DAAM2, DAG1, DAP, DAPP1, DBH, DCAF13, DCAF4, DCPH1, DCTD, DDOST, DDX1, DDX11, DDX31, DDX51, DDX6, DEDD2, DELE1, DEMA1, DENND1A, DENND5B, DENND6B, DEPDC5, DEPDC7, DGKD, DGLUCY, DHFR, DHRS1, DHRS4, DHRS7, DHX32, DHX35, DIDO1, DLGAP3, DNA2, DNAAF5, DNAH17, DNAJC10, DNAJC15, DNAJC8, DNLZ, DOCK10, DOK1, DOK2, DOK7, DOP1A, DPH2, DPP3, DPP8, DPP9, DSE, DUS3L, DUSP3, DYNC2LI1, EARS2, ECHDC1, EDEM3, EEA1, EFCAB13, EFEMP2, EFR3B, EIF2AK2, EIF2B1, EIF4B, EIF5, EIF5A, ELK4, ELOA, ELOVL4, EME2, EMILIN1, EPB41L4A, EPHB2, EPS8, ERCC6L2, ERGIC2, ERI2, ERMP1, ERP27, ESYT2, ETFA, ETFB, ETFBKMT, EVA1C, EVI5, EVI5L, EXOC8, FADS1, FADS2, FAHD1, FAM151B, FAM161B, FAM167A, FAM216A, FAM234B, FAM3D, FANCD2, FANCF, FARS2, FAT2, FBLN5, FBN1, FBN2, FBP1, FBXO42, FDFT1, FDPS, FEM1A, FERMT2, FEZ2, FFAR4, FGD6, FHDC1, FHIP2B, FHL2, FIGNL1, FILIP1L, FIRRM, FIS1, FKBP15, FKBP1A, FKRP, FLACC1, FLOT1, FMO5, FNDC10, FNDC9, FOXD4L1, FOXK1, FOXN2, FOXRED2, FPGS, FRAT2, FSD1L, FTCD, FUCA1, FXR2, FZD3, GAB2, GABRR2, GAK, GALM, GARRE1, GAS2L1, GATC, GBP3, GCDH, GCN1, GCNT2, GCSAM, GDPD5, GEMIN4, GEMIN6, GFRA2, GGA2, GGACT, GGCX, GGT7, GGTA1, GID8, GIGYF1, GIMAP7, GLCE, GLI1, GLI4, GLS, GLYR1, GMEB2, GNAI2, GNB5, GNG10, GNG5, GNL2, GORAB, GOSR1, GPATCH11, GPATCH2L, GPD2, GPN2, GPN3, GPR137B, GPR65, GPR83, GPS2, GRAMD1A, GRAMD4, GRB2, GRINA, GRN, GRWD1, GSAP, GSDME, GSK3B, GSN, GTF2H1, GTF2H2, GTF2H4, GTF2IRD2, GTF3A, GTPBP3, GTPBP4, GXYLT1, H1-0, H1-6, H1-7, H2BC11, H2BC12, H2BC5, H3-3A, H4C16, H4C8, H4C9, HACD3, HARS1, HAT1, HAUS4, HDLBP, HEATR3, HEATR6, HEBP1, HEG1, HEMK2, HERPUD2, HES4, HIBADH, HID1, HINT1, HIVEP3, HLA-DMB, HLA-DPA1, HLA-DQA1, HLA-DQB1, HLA-DQB2, HMGCL, HMGN3, HNRNPUL1, HOOK2, HPD, HPN, HSD11B1L, HSD17B12, HSD17B14, HSD17B4, HSDL2, HSF2, HSPA4, HTRA2, HTRA3, HTT, HYAL3, IARS1, ICAM1, IER3IP1, IFI27L2, IFIT1B, IFIT5, IFITM1, IFT122, IFT52, IGFLR1, IGSF22, IL18RAP, IL20RB, IL27, IMMT, IMP4, IMPA1, IMPA2, INAFM2, ING5, INTS1, INTS10, INTS11, INTS5, INVS, IPMK, IPO13, IPO8, IQCB1, IQGAP1, IQGAP2, IRAG2, ISG20L2, ISL2, ISOC1, ITGA9, ITGB5, ITPKA, ITSN1, ITSN2, IVNS1ABP, JAML, JMJD7, JOSD2, JRK, KAT5, KBTBD3, KBTBD7, KCTD10, KDM5A, KHNYN, KIAA0753, KIAA1191, KLF12, KLHL35, KLRC1, KLRC3, KNOP1, KRI1, KRIT1, KRTCAP3, LARP7, LBHD1, LBX2, LCAT, LDHA, LEPROT, LHPP, LIG1, LIMD2, LIN37, LINS1, LIPE, LIPM, LMAN2, LMAN2L, LMF1, LMNA, LMNB1, LMTK1, LNP1, LOXL3, LPAR1, LPCAT2, LPGAT1, LRATD2, LRFN3, LRRC1, LRRC37A2, LRRC43, LRRC45, LRRC56, LRRC61, LRRC8D, LRRFIP1, LRWD1, LSM12, LSM14A, LSM7, LSP1, LTA, LTBP4, LUZP1, LY86, LYG1, LYPD3, LYPLA2, LYRM7, LYSMD4, LYZ, LZTFL1, MADD, MAEA, MAG, MAIP1, MAML3, MAP2K5, MAP3K21, MAP3K7CL, MAP7D1, MAPK1, MAPK9, MAPKAP1, MAPKAPK3, MAST2, MAST3, MASTL, MBD5, MBOAT4, MBTD1, MCC, MCF2L, MCHR1, MCL1, MCM3AP, MCM6, MDGA1, MEAF6, MEAK7, MED15, MED21, MED23, MED26, MEGF9, MEI1, MELTF, MESD, MEST, METTL18, METTL27, MICAL3, MIEF2, MILR1, MKRN2, MLEC, MMAB, MMP17, MMRN1, MOCS1, MOCS2, MON1A, MON1B, MORN1, MORN3, MPHOSPH6, MPHOSPH9, MPP2, MPP7, MPPE1, MPRIP, MPV17L2, MPZL2, MPZL3, MRGPRE, MROH8, MRPL10, MRPL12, MRPL23, MRPL28, MRPL43, MRPL52, MRPS9, MRTFA, MSC, MSH6, MST1R, MTAP, MTERF4, MTG1, MTIF2, MTIF3, MTO1, MTRF1L, MTSS1, MTX1, MTX2, MUL1, MVB12B, MVK, MVP, MXI1, MYBPC3, MYO1G, MYO9A, N4BP2, NAALADL1, NAGA, NAPSA, NAV1, NBEAL2, NBPF1, NCOR1, NDST2, NDUFA13, NDUFA3, NDUFAB1, NDUFAF1, NDUFAF8, NDUFB1, NDUFS5, NDUFV2, NEDD1, NEIL2, NELFE, NEO1, NFAT5, NFATC3, NFIC, NHSL3, NIM1K, NIPSNAP1, NME2, NME3, NME8, NMRAL1, NNMT, NOL4L, NOP56, NOXRED1, NPC1, NPEPPS, NPIPA1, NPIPB13, NPTXR, NR1H3, NR6A1, NRBP2, NSA2, NSF, NSMAF, NSUN5, NT5C2, NTAQ1, NTPCR, NUDT18, NUP98, NUPR2, NUTM2E, OCEL1, OCIAD1, OGDH, OGFOD3, OPA1, OR2W3, ORAI1, ORC3, OSER1, OSGIN1, OXLD1, P2RY2, PAAF1, PABPC1L, PADI2, PAM16, PAQR8, PARG, PARL, PARP10, PARP4, PARP6, PAX8, PBLD, PCCA, PCGF3, PCID2, PCMTD2, PCTP, PDE2A, PDE6G, PDE8B, PDIA6, PDLIM7, PDSS1, PDXK, PDZK1IP1, PEAK3, PEF1, PELI3, PELO, PFN2, PGAM1, PGAP3, PGAP6, PHF19, PHLDB3, PHLPP2, PI4KA, PICALM, PIERCE2, PIEZO1, PIGB, PIGH, PIGL, PIGP, PIGV, PIK3IP1, PIP4K2A, PIP5K1C, PISD, PITHD1, PKD1L3, PLCB1, PLCD1, PLD4, PLD6, PLEC, PLEKHG3, PLEKHH2, PLEKHJ1, PLEKHM1, PLIN3, PLPP3, PLXNB2, PM20D2, PMAIP1, PMM1, PNMA8A, PNMT, PNPLA2, POGZ, POLA2, POLDIP2, POLH, POLR2E, POLR2J2, POLR2L, POLR3G, POMC, POMT1, POP5, POR, PPA2, PPAT, PPCDC, PPFIBP2, PPHLN1, PPIL1, PPIL2, PPM1G, PPP2R2D, PPP2R3C, PPP3CA, PPT1, PRDX1, PRDX3, PREP, PREPL, PRKAG1, PRKAR1A, PRKCE, PRKCSH, PRKD2, PRKD3, PRKRIP1, PRMT1, PROZ, PRPF38A, PRPF6, PRPSAP2, PRR11, PRRC1, PRXL2B, PSD4, PSEN1, PSEN2, PSMA2, PSMA6, PSMB8, PSMD2, PSMD4, PSMD9, PSME3IP1, PSPH, PTBP3, PTGFR, PTK7, PTOV1, PTPN7, PYCR2, QKI, QSOX1, RAB11FIP3, RAB24, RAB37, RAB43, RAB4B, RAB5A, RABGAP1, RAC1, RAD9A, RANGAP1, RAP1GAP, RAPGEF3, RARA, RASA4B, RASGRP3, RAVER1, RBBP5, RBBP8, RBCK1, RBM18, RBM23, RBM45, RBM48, RBM6, RBMS2, RBMXL1, RCC1L, RCE1, RDH11, RECQL5, REEP3, RELT, REM2, REPS1, RESF1, RETN, REV1, RFC1, RFT1, RFWD3, RGS10, RHOF, RIDA, RILPL2, RMDN1, RMDN2, RNASEH2B, RNASEH2C, RNASET2, RNF13, RNF144A, RNF166, RNF168, RNF185, RNF215, RNF24, RNFT1, RNPS1, RPF1, RPIA, RPL13, RPL22L1, RPL27A, RPL36, RPL7L1, RPL9, RPS14, RPS23, RPS27L, RPS6, RPS6KA2, RPS6KC1, RPSA, RPTOR, RRBP1, RRN3, RSRC2, RUMY1, RWDD2A, SAAL1, SACK1A, SAMD15, SAMHD1, SAP30BP, SAR1A, SASS6, SAYSD1, SCAMP1, SCAMP4, SCAMP5, SCFD1, SCN1B, SCP2, SCRN2, SDCBP, SDHAF4, SDHC, SDSL, SEC14L2, SEC16A, SEH1L, SEL1L, SELENOI, SELENOM, SENP6, SEPTIN1, SEPTIN4, SEPTIN9, SERAC1, SERINC2, SERPINI1, SERTAD3, SETD2, SETD3, SETX, SF3B2, SF3B5, SFI1, SFR1, SFRP1, SFXN2, SGCA, SGSM2, SH3BP1, SHLD1, SIDT2, SIGMAR1, SIN3B, SIPA1L1, SIRT1, SLAMF9, SLC12A4, SLC13A4, SLC16A6, SLC22A1, SLC23A3, SLC25A10, SLC25A12, SLC25A16, SLC25A37, SLC26A8, SLC27A3, SLC28A3, SLC30A6, SLC33A1, SLC35B4, SLC35F6, SLC36A1, SLC37A3, SLC48A1, SLC4A8, SLC5A10, SLC5A11, SLC61A1, SLC66A1, SLC66A3, SLC6A13, SLC7A6, SLC9A1, SLF2, SLIRP, SLU7, SLX4IP, SMAD5, SMARCB1, SMG8, SMG9, SMIM1, SNAP47, SNAPC5, SNRPB, SNRPF, SNTB2, SNU13, SNW1, SNX11, SNX16, SNX33, SNX5, SOAT2, SOFU1, SPAG1, SPART, SPATA1, SPATA20, SPATA32, SPATC1, SPATS2L, SPCS2, SPDYE18, SPDYE6, SPOCD1, SPP1, SPPL3, SPRING1, SPSB1, SPTBN5, SPTLC2, SRA1, SRP14, SRP19, SRP54, SRSF10, SS18, SS18L1, SSH3, SSU72, ST3GAL4, STAB1, STARD5, STAU1, STING1, STK38L, STK40, STX1A, SUMO1, SUSD1, SUSD4, SVBP, SYN2, SYNGR1, SYPL2, TAC3, TACR2, TAF1A, TAF7, TANGO6, TAP1, TAP2, TARBP2, TAX1BP1, TBC1D14, TBC1D9B, TBL2, TBXA2R, TBXAS1, TC2N, TCEA2, TCP11L1, TCTN2, TELO2, TESC, TESPA1, TEX10, TEX30, TFF3, TGFB3, TGM1, THAP12, THAP3, THOC5, THUMPD1, TIGD3, TIGIT, TIMM23B, TJP3, TKT, TLCD3A, TM4SF19, TM7SF2, TMBIM4, TMC4, TMCO1, TMCO6, TMED4, TMED8, TMEM11, TMEM121, TMEM141, TMEM163, TMEM167B, TMEM170A, TMEM18, TMEM223, TMEM229B, TMEM245, TMEM258, TMEM263, TMEM269, TMEM39B, TMEM41B, TMEM43, TMEM64, TMEM87B, TMEM8B, TMEM91, TMEM97, TMEM9B, TMIE, TMIGD3, TMPRSS3, TMT1A, TMT1B, TMTC4, TMX2, TNK1, TNK2, TNPO1, TNRC6A, TNS1, TOB1, TOP2B, TOX4, TP53INP2, TPCN2, TPM1, TPM3, TPP2, TPRA1, TRAM2, TRAPPC14, TRAPPC4, TRIB2, TRIM28, TRIM37, TRIM4, TRIM8, TRIOBP, TRMO, TRMT1L, TRMT6, TRMT61A, TRMU, TRPV5, TSEN15, TSFM, TSHZ2, TSKS, TSPAN2, TSPAN3, TSPAN31, TSPAN33, TSPAN4, TTBK2, TTC12, TTC19, TTC21A, TTC23, TTC39B, TTC9C, TTF1, TTLL12, TTLL4, TUBA1A, TUBB6, TVP23B, TXN, TXNDC12, TXNDC15, TXNDC17, TYW1B, TZMP1, U2AF1L4, UBA5, UBA7, UBAP2L, UBASH3A, UBASH3B, UBE2D1, UBE2J1, UBE2V1, UBE3B, UBR4, UBTD2, UBXN11, UBXN2B, UBXN6, UBXN7, UCHL3, UCK1, UCKL1, UCP2, UCP3, UGGT2, UGT8, ULK4, UPK3BL1, UQCC5, UQCR10, URB1, UROS, USB1, USP35, USP48, USP6, UVSSA, UXS1, VAMP4, VAMP5, VAMP8, VANGL1, VCPKMT, VENTX, VHL, VIL1, VILL, VIPAS39, VMA22, VOPP1, VPS11, VPS16, VPS26C, VPS41, VXN, WASF2, WASHC2A, WASHC4, WBP1, WBP1L, WBP4, WDR19, WDR41, WDR45B, WDR55, WDR74, WDR75, WDR83OS, WDR90, WNT4, WWP2, XCR1, XKR8, XPNPEP1, XRCC5, XRCC6, XYLT1, YEATS4, YIF1A, YME1L1, YPEL4, YWHAB, YWHAH, YWHAZ, ZBED4, ZBTB24, ZBTB48, ZBTB7A, ZC3H18, ZCCHC4, ZDHHC5, ZDHHC8, ZFP28, ZFP69, ZFP90, ZFYVE1, ZFYVE19, ZHX2, ZKSCAN5, ZMIZ2, ZNF169, ZNF212, ZNF24, ZNF248, ZNF25, ZNF257, ZNF282, ZNF3, ZNF302, ZNF318, ZNF354A, ZNF398, ZNF425, ZNF44, ZNF506, ZNF532, ZNF548, ZNF575, ZNF585B, ZNF592, ZNF606, ZNF623, ZNF682, ZNF683, ZNF696, ZNF697, ZNF71, ZNF746, ZNF773, ZNF780A, ZNF786, ZNF835, ZNF875, ZNF93, ZNFX1, ZNHIT1, ZNHIT6, ZNRF1, ZRANB3, ZSWIM7, ZYG11B

Column: 10238_2025_1985_MOESM1_ESM.xlsx-Table_S36-Unnamed_1
Genes (1402): AAGAB, ABCB8, ABHD11, ABHD3, ABL2, ABO, ACACB, ACBD6, ACLY, ACP2, ACSF3, ACSM1, ACTR1A, ACTR3B, ADAM8, ADAMTS17, ADAMTS2, ADAMTS3, ADAR, ADD1, ADD3, ADGRE3, ADHFE1, ADK, ADORA2A, ADORA2B, ADSL, AFF3, AFF4, AGAP3, AHRR, AIFM2, AIMP2, AK5, AKAP1, ALDH2, ALKBH3, ALKBH4, ALOX12, AMIGO1, AMT, ANAPC4, ANGEL2, ANKEF1, ANKLE2, ANKRD11, ANKRD13D, ANKRD24, ANKRD34B, ANKS1A, ANXA6, AP1M2, AP3M1, APPL2, APRT, ARF4, ARFIP1, ARG1, ARHGAP1, ARHGAP19, ARHGEF17, ARHGEF19, ARHGEF7, ARID3B, ARL11, ARL16, ARL17B, ARL5B, ARNT, ARPC1B, ARPC3, ARSB, AS3MT, ASAP1, ASB16, ASB7, ASB8, ASPRV1, ASPSCR1, ATG16L1, ATG4D, ATOX1, ATP13A1, ATP1B3, ATP23, ATP5IF1, ATP5MC2, ATP5MC3, ATP6V0A2, ATP6V0B, ATP6V1E2, ATRAID, B3GNT2, B4GALNT4, BABAM1, BACE1, BAG5, BAIAP2, BAK1, BAMBI, BASP1, BBIP1, BBS1, BBS4, BCAR1, BCAS3, BCAS4, BCAT2, BCL10, BCL2L13, BFSP1, BICD1, BICD2, BICRAL, BIN1, BLK, BLM, BLTP3A, BMP8A, BMS1, BOLA2, BRK1, BROX, BSCL2, BTBD9, BTN3A1, BUD13, C14orf132, C16orf95, C17orf100, C17orf67, C18orf32, C1orf159, C1orf50, C2orf92, C3orf18, C5orf22, C5orf63, C7orf25, C9orf43, CAB39, CACNA1E, CACNA1I, CALHM2, CAMKMT, CAPRIN2, CARD19, CARD9, CASP7, CBR1, CBX1, CC2D1B, CCAR2, CCDC12, CCDC134, CCDC18, CCDC77, CCDC97, CCL22, CCM2, CCR1, CCRL2, CCSAP, CCT6A, CD151, CD180, CD247, CD300LB, CD300LD, CD8A, CDA, CDC14A, CDC25B, CDC42, CDC42EP2, CDC42EP3, CDC42SE2, CDC50A, CDC7, CDIP1, CDK10, CDK11B, CDO1, CEBPZOS, CELSR1, CENPM, CENPV, CENPX, CEP104, CEP164, CEP85, CEP97, CFL2, CHAF1A, CHCHD2, CHCHD3, CHCHD5, CHMP4A, CHMP4B, CHMP4C, CHRNA5, CHST10, CHURC1, CIP2A, CISD1, CLCN7, CLIC4, CLIC5, CLIP2, CLK4, CLN8, CLP1, CMSS1, CNDP2, CNIH4, CNNM4, CNTNAP1, COG5, COG6, COLGALT2, COLQ, COPB1, COQ8A, CORO1C, CORT, COX6B2, CPAMD8, CPLANE2, CPPED1, CPVL, CREB1, CREG1, CRELD1, CRELD2, CRIM1, CRIP2, CRIPT, CSDC2, CTBS, CTRL, CTSB, CTSH, CTSK, CUL2, CUL7, CUL9, CUTA, CYB5R1, CYFIP2, CYP19A1, CYP26B1, CYP27A1, CYP2D6, CYSLTR2, CYTH2, CYTL1, DAAM2, DAG1, DAP, DAPP1, DBH, DCAF13, DCAF4, DCPH1, DCTD, DDOST, DDX1, DDX11, DDX31, DDX51, DDX6, DEDD2, DELE1, DEMA1, DENND1A, DENND5B, DENND6B, DEPDC5, DEPDC7, DGKD, DGLUCY, DHFR, DHRS1, DHRS4, DHRS7, DHX32, DHX35, DIDO1, DLGAP3, DNA2, DNAAF5, DNAH17, DNAJC10, DNAJC15, DNAJC8, DNLZ, DOCK10, DOK1, DOK2, DOK7, DOP1A, DPH2, DPP3, DPP8, DPP9, DSE, DUS3L, DUSP3, DYNC2LI1, EARS2, ECHDC1, EDEM3, EEA1, EFCAB13, EFEMP2, EFR3B, EIF2AK2, EIF2B1, EIF4B, EIF5, EIF5A, ELK4, ELOA, ELOVL4, EME2, EMILIN1, EPB41L4A, EPHB2, EPS8, ERCC6L2, ERGIC2, ERI2, ERMP1, ERP27, ESYT2, ETFA, ETFB, ETFBKMT, EVA1C, EVI5, EVI5L, EXOC8, FADS1, FADS2, FAHD1, FAM151B, FAM161B, FAM167A, FAM174C, FAM216A, FAM234B, FAM3D, FANCD2, FANCF, FARS2, FAT2, FBLN5, FBN1, FBN2, FBP1, FBXO42, FDFT1, FDPS, FEM1A, FERMT2, FEZ2, FFAR4, FGD6, FHDC1, FHIP2B, FHL2, FIGNL1, FILIP1L, FIRRM, FIS1, FKBP15, FKBP1A, FKRP, FLACC1, FLOT1, FMO5, FNDC10, FNDC9, FOXD4L1, FOXK1, FOXN2, FOXRED2, FPGS, FRAT2, FSD1L, FTCD, FUCA1, FXR2, FZD3, GAB2, GABRR2, GAK, GALM, GARRE1, GAS2L1, GATC, GBP3, GCDH, GCN1, GCNT2, GCSAM, GDPD5, GEMIN4, GEMIN6, GFRA2, GGA2, GGACT, GGCX, GGT7, GGTA1, GID8, GIGYF1, GIMAP7, GLCE, GLI1, GLI4, GLS, GLYR1, GMEB2, GNAI2, GNB5, GNG10, GNG5, GNL2, GORAB, GOSR1, GPATCH11, GPATCH2L, GPD2, GPN2, GPN3, GPR137B, GPR65, GPR83, GPS2, GRAMD1A, GRAMD4, GRB2, GRINA, GRN, GRWD1, GSAP, GSDME, GSK3B, GSN, GTF2H1, GTF2H2, GTF2H4, GTF2IRD2, GTF3A, GTPBP3, GTPBP4, GXYLT1, H1-0, H1-6, H1-7, H2BC11, H2BC12, H2BC5, H3-3A, H4C16, H4C8, H4C9, HACD3, HARS1, HAT1, HAUS4, HDLBP, HEATR3, HEATR6, HEBP1, HEG1, HEMK2, HERPUD2, HES4, HIBADH, HID1, HINT1, HIVEP3, HLA-DMB, HLA-DPA1, HLA-DQA1, HLA-DQB1, HLA-DQB2, HMGCL, HMGN3, HNRNPUL1, HOOK2, HPD, HPN, HSD11B1L, HSD17B12, HSD17B14, HSD17B4, HSDL2, HSF2, HSPA4, HTRA2, HTRA3, HTT, HYAL3, IARS1, ICAM1, ID1, IER3IP1, IFI27L2, IFIT1B, IFIT5, IFITM1, IFT122, IFT52, IGFLR1, IGSF22, IL18RAP, IL20RB, IL27, IMMT, IMP4, IMPA1, IMPA2, INAFM2, ING5, INTS1, INTS10, INTS11, INTS5, INVS, IPMK, IPO13, IPO8, IQCB1, IQGAP1, IQGAP2, IRAG2, ISG20L2, ISL2, ISOC1, ITGA9, ITGB5, ITPKA, ITSN1, ITSN2, IVNS1ABP, JAML, JMJD7, JOSD2, JRK, KAT5, KBTBD3, KBTBD7, KCTD10, KDM5A, KHNYN, KIAA0753, KIAA1191, KLF12, KLHL35, KLRC1, KLRC3, KNOP1, KRI1, KRIT1, KRTCAP3, LARP7, LBHD1, LBX2, LCAT, LDHA, LEPROT, LHPP, LIG1, LIMD2, LIN37, LINS1, LIPE, LIPM, LMAN2, LMAN2L, LMF1, LMNA, LMNB1, LMTK1, LNP1, LOXL3, LPAR1, LPCAT2, LPGAT1, LRATD2, LRFN3, LRRC1, LRRC37A2, LRRC43, LRRC45, LRRC56, LRRC61, LRRC8D, LRRFIP1, LRWD1, LSM12, LSM14A, LSM7, LSP1, LTA, LTBP4, LUZP1, LY86, LYG1, LYPD3, LYPLA2, LYRM7, LYSMD4, LYZ, LZTFL1, MADD, MAEA, MAG, MAIP1, MAML3, MAP2K5, MAP3K21, MAP3K7CL, MAP7D1, MAPK1, MAPK9, MAPKAP1, MAPKAPK3, MAST2, MAST3, MASTL, MBD5, MBOAT4, MBTD1, MCC, MCF2L, MCHR1, MCL1, MCM3AP, MCM6, MDGA1, MEAF6, MEAK7, MED15, MED21, MED23, MED26, MEGF9, MEI1, MELTF, MESD, MEST, METTL18, METTL27, MICAL3, MIEF2, MILR1, MKRN2, MLEC, MMAB, MMP17, MMRN1, MOCS1, MOCS2, MON1A, MON1B, MORN1, MORN3, MPHOSPH6, MPHOSPH9, MPP2, MPP7, MPPE1, MPRIP, MPV17L2, MPZL2, MPZL3, MRGPRE, MROH8, MRPL10, MRPL12, MRPL23, MRPL28, MRPL43, MRPL52, MRPS9, MRTFA, MSC, MSH6, MST1R, MTAP, MTERF4, MTG1, MTIF2, MTIF3, MTO1, MTRF1L, MTSS1, MTX1, MTX2, MUL1, MVB12B, MVK, MVP, MXI1, MYBPC3, MYO1G, MYO9A, N4BP2, NAALADL1, NAGA, NAPSA, NAV1, NBEAL2, NBPF1, NCOR1, NDST2, NDUFA13, NDUFA3, NDUFAB1, NDUFAF1, NDUFAF8, NDUFB1, NDUFS5, NDUFV2, NEDD1, NEIL2, NELFE, NEO1, NFAT5, NFATC3, NFIC, NHSL3, NIM1K, NIPSNAP1, NME2, NME3, NME8, NMRAL1, NNMT, NOL4L, NOP56, NOXRED1, NPC1, NPEPPS, NPIPA1, NPIPB13, NPTXR, NR1H3, NR6A1, NRBP2, NSA2, NSF, NSMAF, NSUN5, NT5C2, NTAQ1, NTPCR, NUDT18, NUP98, NUPR2, NUTM2E, OCEL1, OCIAD1, OGDH, OGFOD3, OPA1, OR2W3, ORAI1, ORC3, OSER1, OSGIN1, OXLD1, P2RY2, PAAF1, PABPC1L, PADI2, PAM16, PAQR8, PARG, PARL, PARP10, PARP4, PARP6, PAX8, PBLD, PCBP3, PCCA, PCGF3, PCID2, PCMTD2, PCTP, PDE2A, PDE6G, PDE8B, PDIA6, PDLIM7, PDSS1, PDXK, PDZK1IP1, PEAK3, PEF1, PELI3, PELO, PFN2, PGAM1, PGAP3, PGAP6, PHF19, PHLDB3, PHLPP2, PI4KA, PICALM, PIERCE2, PIEZO1, PIGB, PIGH, PIGL, PIGP, PIGV, PIK3IP1, PIP4K2A, PIP5K1C, PISD, PITHD1, PKD1L3, PLCB1, PLCD1, PLD4, PLD6, PLEC, PLEKHG3, PLEKHH2, PLEKHJ1, PLEKHM1, PLIN3, PLPP3, PLXNB2, PM20D2, PMAIP1, PMM1, PNMA8A, PNMT, PNPLA2, POGZ, POLA2, POLDIP2, POLH, POLR2E, POLR2J2, POLR2L, POLR3G, POMC, POMT1, POP5, POR, PPA2, PPAT, PPCDC, PPFIBP2, PPHLN1, PPIL1, PPIL2, PPM1G, PPP2R2D, PPP2R3C, PPP3CA, PPT1, PRDX1, PRDX3, PREP, PREPL, PRKAG1, PRKAR1A, PRKCE, PRKCSH, PRKD2, PRKD3, PRKRIP1, PRMT1, PROZ, PRPF38A, PRPF6, PRPSAP2, PRR11, PRRC1, PRXL2B, PSD4, PSEN1, PSEN2, PSMA2, PSMA6, PSMB8, PSMD2, PSMD4, PSMD9, PSME3IP1, PSPH, PTBP3, PTGFR, PTK7, PTOV1, PTPN7, PYCR2, QKI, QSOX1, RAB11FIP3, RAB24, RAB37, RAB43, RAB4B, RAB5A, RABGAP1, RAC1, RAD9A, RANGAP1, RAP1GAP, RAPGEF3, RARA, RASA4B, RASGRP3, RAVER1, RBBP5, RBBP8, RBCK1, RBM18, RBM23, RBM45, RBM48, RBM6, RBMS2, RBMXL1, RCC1L, RCE1, RDH11, RECQL5, REEP3, RELT, REM2, REPS1, RESF1, RETN, REV1, RFC1, RFT1, RFWD3, RGS10, RHOF, RIDA, RILPL2, RMDN1, RMDN2, RNASEH2B, RNASEH2C, RNASET2, RNF13, RNF144A, RNF166, RNF168, RNF185, RNF215, RNF24, RNFT1, RNPS1, RPF1, RPIA, RPL13, RPL22L1, RPL27A, RPL36, RPL7L1, RPL9, RPS14, RPS23, RPS27L, RPS6, RPS6KA2, RPS6KC1, RPSA, RPTOR, RRBP1, RRN3, RSRC2, RUMY1, RWDD2A, SAAL1, SACK1A, SAMD15, SAMHD1, SAP30BP, SAR1A, SASS6, SAYSD1, SCAMP1, SCAMP4, SCAMP5, SCFD1, SCN1B, SCP2, SCRN2, SDCBP, SDHAF4, SDHC, SDSL, SEC14L2, SEC16A, SEH1L, SEL1L, SELENOI, SELENOM, SENP6, SEPTIN1, SEPTIN4, SEPTIN9, SERAC1, SERINC2, SERPINI1, SERTAD3, SETD2, SETD3, SETX, SF3B2, SF3B5, SFI1, SFR1, SFRP1, SFXN2, SGCA, SGSM2, SH3BP1, SHLD1, SIDT2, SIGMAR1, SIN3B, SIPA1L1, SIRT1, SLAMF9, SLC12A4, SLC13A4, SLC16A6, SLC22A1, SLC23A3, SLC25A10, SLC25A12, SLC25A16, SLC25A37, SLC26A8, SLC27A3, SLC28A3, SLC30A6, SLC33A1, SLC35B4, SLC35E2B, SLC35F6, SLC36A1, SLC37A3, SLC48A1, SLC4A8, SLC5A10, SLC5A11, SLC61A1, SLC66A1, SLC66A3, SLC6A13, SLC6A16, SLC7A6, SLC9A1, SLF2, SLIRP, SLU7, SLX4IP, SMAD5, SMARCB1, SMG8, SMG9, SMIM1, SNAP47, SNAPC5, SNRPB, SNRPF, SNTB2, SNU13, SNW1, SNX11, SNX16, SNX33, SNX5, SOAT2, SOFU1, SPAG1, SPART, SPATA1, SPATA20, SPATA32, SPATC1, SPATS2L, SPCS2, SPDYE18, SPDYE6, SPOCD1, SPP1, SPPL3, SPRING1, SPSB1, SPTBN5, SPTLC2, SRA1, SRP14, SRP19, SRP54, SRSF10, SS18, SS18L1, SSH3, SSU72, ST3GAL4, STAB1, STARD5, STAU1, STING1, STK38L, STK40, STX1A, SUMO1, SUSD1, SUSD4, SVBP, SYN2, SYNGR1, SYPL2, TAC3, TACR2, TAF1A, TAF7, TANGO6, TAP1, TAP2, TARBP2, TAX1BP1, TBC1D14, TBC1D7, TBC1D9B, TBL2, TBXA2R, TBXAS1, TC2N, TCEA2, TCP11L1, TCTN2, TELO2, TESC, TESPA1, TEX10, TEX30, TFF3, TGFB3, TGM1, THAP12, THAP3, THOC5, THUMPD1, TIGD3, TIGIT, TIMM23B, TJP3, TKT, TLCD3A, TM4SF19, TM7SF2, TMBIM4, TMC4, TMCO1, TMCO6, TMED4, TMED8, TMEM11, TMEM121, TMEM141, TMEM163, TMEM167B, TMEM170A, TMEM18, TMEM223, TMEM229B, TMEM245, TMEM258, TMEM263, TMEM269, TMEM39B, TMEM41B, TMEM43, TMEM64, TMEM87B, TMEM8B, TMEM91, TMEM97, TMEM9B, TMIE, TMIGD3, TMPRSS3, TMT1A, TMT1B, TMTC4, TMX2, TNK1, TNK2, TNPO1, TNRC6A, TNS1, TOB1, TOP2B, TOX4, TP53INP2, TPCN2, TPM1, TPM3, TPP2, TPRA1, TRAM2, TRAPPC14, TRAPPC4, TRIB2, TRIM28, TRIM37, TRIM4, TRIM8, TRIOBP, TRMO, TRMT1L, TRMT6, TRMT61A, TRMU, TRPV5, TSEN15, TSFM, TSHZ2, TSKS, TSPAN2, TSPAN3, TSPAN31, TSPAN33, TSPAN4, TTBK2, TTC12, TTC19, TTC21A, TTC23, TTC39B, TTC9C, TTF1, TTLL12, TTLL4, TUBA1A, TUBB6, TVP23B, TXN, TXNDC12, TXNDC15, TXNDC17, TYW1B, TZMP1, U2AF1L4, UBA5, UBA7, UBAP2L, UBASH3A, UBASH3B, UBE2D1, UBE2J1, UBE2V1, UBE3B, UBR4, UBTD2, UBXN11, UBXN2B, UBXN6, UBXN7, UCHL3, UCK1, UCKL1, UCP2, UCP3, UGGT2, UGT8, ULK4, UPK3BL1, UQCC5, UQCR10, URB1, UROS, USB1, USP35, USP48, USP6, UVSSA, UXS1, VAMP4, VAMP5, VAMP8, VANGL1, VCPKMT, VENTX, VHL, VIL1, VILL, VIPAS39, VMA22, VOPP1, VPS11, VPS16, VPS26C, VPS41, VXN, WASF2, WASHC2A, WASHC4, WBP1, WBP1L, WBP4, WDR19, WDR41, WDR45B, WDR55, WDR74, WDR75, WDR83OS, WDR90, WNT4, WWP2, XCR1, XKR8, XPNPEP1, XRCC5, XRCC6, XYLT1, YEATS4, YIF1A, YME1L1, YPEL4, YWHAB, YWHAH, YWHAZ, ZBED4, ZBTB24, ZBTB48, ZBTB7A, ZC3H18, ZCCHC4, ZDHHC5, ZDHHC8, ZFP28, ZFP69, ZFP90, ZFYVE1, ZFYVE19, ZHX2, ZKSCAN5, ZMIZ2, ZNF169, ZNF212, ZNF24, ZNF248, ZNF25, ZNF257, ZNF282, ZNF3, ZNF302, ZNF318, ZNF354A, ZNF398, ZNF425, ZNF44, ZNF506, ZNF532, ZNF548, ZNF575, ZNF585B, ZNF592, ZNF606, ZNF623, ZNF682, ZNF683, ZNF696, ZNF697, ZNF71, ZNF746, ZNF773, ZNF780A, ZNF786, ZNF835, ZNF875, ZNF93, ZNFX1, ZNHIT1, ZNHIT6, ZNRF1, ZRANB3, ZSWIM7, ZYG11B
